Gene lists read by software from the paper's tables and supplementary files (Rummagene). Names were converted to human gene symbols, whatever the organism studied; row order is not kept.

Genes (13): VWF, FBLN1, MMP3, MMP2, LAMA4, SPARCL1, FBN2, ANGPTL2, CTSK, ACTG2, CAV1, FOXF1, P2RY14
Column: pone.0211968.s004.xlsx-Sheet1-Unnamed_0
Caption: 49 were upregulated and 13 were downregulated, in the 3 mRNA datasets (Fig 1, S1–**S4**)  Common downregulated differentially expressed genes (DEGs) between GSE49355, GSE41258 and GSE81558.(XLSX)  Click here for additional data file

Genes (86): FMO3, GPNMB, CYP1B1, CDH2, DEFB1, F2, AOX1, APOA2, APOH, AMBP, COLEC11, APOC1, APCS, FABP7, LBP, APOC3, SERPINA3, HPR, TM4SF4, TYROBP, HP, CYP2C9, CD163, CPB2, F9, ADH1B, PROC, CFH, TF, SLC2A2, ITIH1, SLC27A5, F13B, AADAC, C5, ASGR2, APOA1, SERPINA1, ACSM5, C8A, AHSG, C8G, MBL2, AKR1C1, TM4SF5, VNN1, CRP, ALDH8A1, ITIH3, ITIH2, CP, UGT2B4, UGT2B15, C3, KNG1, ALB, LECT2, GAMT, SERPINC1, CFHR2, FGG, CLU, CYP2E1, ORM1, FCN3, MSR1, ALDOB, FGB, IGFBP1, FGA, APOE, SPP1, PLG, HAMP, SERPINA5, FGL1, ITIH4, LPA, F5, HRG, SERPINA6, HPX, C9, APOB, HABP2, GC
Column: pone.0211968.s001.xlsx-Sheet1-GSE49355
Caption: 49 were upregulated and 13 were downregulated, in the 3 mRNA datasets (Fig 1, **S1**)  Upregulated differentially expressed genes (DEGs) in GSE49355, GSE41258 and GSE81558.(XLSX)  Click here for additional data file

Genes (67): C8A, C9, F9, ASGR2, LECT2, CYP2E1, F5, HRG, SLC2A2, ALDH8A1, CFHR2, GATM, FGL1, ITIH3, CYP2C9, APOB, FGA, HPR, F2, RGN, KNG1, AMBP, CDH2, ALB, APOC3, APOH, HPX, CP, IGFBP1, AHSG, ITIH2, SERPINA3, CYP2C8, APCS, TTR, SERPINC1, ORM1, VEGFA, CCDC102B, TF, ARG1, SERPINF2, FGG, GC, MBL2, APOC1, C4BPA, ALDOB, HP, AOX1, LBP, SULT2A1, ITIH4, APOA2, CYP3A5, EFNA1, CPB2, FGB, AGXT, FMO3, COLEC11, C5, AKR1D1, SERPINA5, APOA1, HAMP, CRP
Column: pone.0211968.s001.xlsx-Sheet1-GSE41258

Genes (68): FXYD2, MBL2, VTN, APOC2, FGA, IGFBP1, APOB, FGL1, ASGR2, FCN3, FGB, APOH, AMBP, CP, SERPINA1, SERPINC1, F2, SERPINA3, HP, HPX, HAMP, TM4SF4, F5, C4BPA, PROC, LIPC, SAA4, F9, CYP2E1, CYP2C9, SLC2A2, HPR, PLG, APOC3, LBP, C9, ORM2, APOC1, COLEC11, C5, HRG, TF, CRP, ITIH3, FMO3, APOA1, APOA2, ITIH1, ITIH2, KNG1, ORM1, CXCL6, VNN1, A1BG, LECT2, CFHR2, CDH2, GC, SERPINA5, C8A, APCS, ALDH8A1, HABP2, CPB2, UGT2B4, TFR2, FGG, ALB
Column: pone.0211968.s001.xlsx-Sheet1-GSE81558

Genes (49): HPX, FMO3, ALDH8A1, SERPINA3, CFHR2, CRP, FGA, CPB2, F2, CP, IGFBP1, KNG1, CDH2, ASGR2, TF, F9, C8A, LECT2, C9, APOC1, CYP2E1, SLC2A2, HAMP, HP, MBL2, FGB, CYP2C9, ITIH3, FGG, APOC3, COLEC11, LBP, APOH, APOA2, AMBP, HPR, C5, APCS, SERPINC1, ITIH2, GC, APOB, ALB, SERPINA5, FGL1, HRG, F5, APOA1, ORM1
Column: pone.0211968.s003.xlsx-Sheet1-Unnamed_0
Caption: Common upregulated differentially expressed genes (DEGs) between GSE49355, GSE41258 and GSE81558.(XLSX)  Click here for additional data file

Genes (61): IL24, GJC1, TPSAB1, SPINK4, P2RY14, ANGPTL2, PDGFRA, CDH11, FBLN1, RGS5, ACTG2, CXCL1, TRPA1, NID2, IL13RA2, FBN2, CHN1, COL7A1, PTGS2, MCAM, LAMA4, ANGPT2, TMEM158, RAMP2, PECAM1, OLFML2A, PDE4B, LY9, WNT5A, IL1B, CXCL14, PI3, PLAT, SLCO2A1, WFDC1, CPA3, HIC1, PDPN, VWF, MAB21L2, COL6A2, DKK3, COL15A1, MMP2, CLCA4, PLVAP, CD248, ECE2, SPARCL1, MMP1, CCL22, CTSK, TPSB2, TNFSF11, LOXL2, FOXF1, CXCL5, COL6A1, CAV1, COL5A3, MMP3
Column: pone.0211968.s002.xlsx-Sheet1-GSE49355
Caption: Downregulated differentially expressed genes (DEGs) in GSE49355, GSE41258 and GSE81558.(XLSX)  Click here for additional data file

Genes (104): CTSK, BUB3, BCAP29, FOXF1, DIXDC1, XPO7, NID2, TUBA1B, MMP3, LAMA4, FAT4, SNX17, ALDH1A3, DIO2, COL6A2, MSH6, MMP2, CCL11, TWSG1, RAP1GDS1, SYNC, RBFOX2, PDZD2, UQCRFS1, AP2B1, NDUFAB1, TPSAB1, ATP5PB, MFAP5, PDE4D, PECAM1, MKI67, ITIH5, OXCT1, COPS4, EIF3K, TIMM17A, G3BP2, WNT5A, FBLN1, CHN1, SKIC8, P2RY14, KIF2A, MMP12, MMP1, PSMC3, FARSA, WDR1, CCT4, MEIS1, ANTXR1, H2AZ1, WARS1, RRM2, ADAMDEC1, TMEM158, VWF, CHRDL1, SPARCL1, GREM1, RARS1, COL5A3, HMGN2, ANGPTL2, MRPS11, DKK3, ENPP2, YWHAQ, ERAP1, TNFSF11, PRPF31, RAB23, CAV1, VAMP3, SNRNP25, IGFBP5, RRM1, CHL1, PRKAR2B, TRNAU1AP, ACTR1A, LRRC15, COL6A1, ATP5MC3, TUBB, MPHOSPH9, CNIH3, SGCB, ATP5F1A, FBN2, UBE2D3, ATP5F1B, PAFAH1B1, TRMT5, PDE4B, RHOA, PDPN, RAD51C, ACTG2, SRSF3, EIF4E, UQCRC1, MAB21L2
Column: pone.0211968.s002.xlsx-Sheet1-GSE41258
Caption: Downregulated differentially expressed genes (DEGs) in GSE49355, GSE41258 and GSE81558.(XLSX)  Click here for additional data file

Genes (34): PLN, MMP2, P2RY14, CNN1, NKX2-3, CTSK, GREM1, SYNM, PCDH18, FBLN1, FOXF1, FBN2, SYNPO2, PDZD2, FILIP1L, DIO2, COL12A1, FHL1, ANGPTL2, CAV1, CHRDL1, VWF, LAMA4, VIP, THBS4, SFRP4, SPARCL1, LMO3, RGMA, SYNC, DES, ACTG2, MFAP5, MMP3
Column: pone.0211968.s002.xlsx-Sheet1-GSE81558
Caption: Downregulated differentially expressed genes (DEGs) in GSE49355, GSE41258 and GSE81558.(XLSX)  Click here for additional data file

Paper: PMC6391078
